Paper: PMC7033478
Gene lists read by software from the paper's tables and supplementary files (Rummagene). Names were converted to human gene symbols, whatever the organism studied; row order is not kept.

Column: Table_4.xlsx-Sheet1-Unnamed_4
Caption: susceptibility loci (30) (±500 kb from the lead SNP) in CD4+ memory T cells (**Supplementary Table 4**)  Click here for additional data file
Genes (30): IFNGR2, TXNDC11, IL2RA, UBE2L3, IRF8, AIRE, FCGR2A, IKZF3, TYK2, CD5, HLA-DRB1, GATA3, NFKBIE, PTPN2, MMEL1, C1QBP, FCRL3, PLD4, BLK, PRKCQ, PADI4, CD83, PPIL4, IRF5, ANKRD55, TRAF1, JAZF1, UBASH3A, ACOXL, CASTOR1

Column: Table_4.xlsx-Sheet1-Unnamed_10
Caption: susceptibility loci (30) (±500 kb from the lead SNP) in CD4+ memory T cells (**Supplementary Table 4**)  Click here for additional data file
Genes (22): LIF, GATA4, CD5L, ITIH2, OLIG2, ZBTB21, LDLRAD4, ZFP3, ARAP1, DNMT3L, FKBPL, PFKFB3, RNF215, PRKCZ, YPEL1, UBASH3A, RARA, ZC3H12D, PADI1, SLC44A2, TRAF1, VWCE

Column: Table_4.xlsx-Sheet1-Unnamed_11
Caption: susceptibility loci (30) (±500 kb from the lead SNP) in CD4+ memory T cells (**Supplementary Table 4**)  Click here for additional data file
Genes (37): YPEL1, METTL2B, CD83, LDLRAD4, TRAF1, ZFP3, BRF1, OLIG2, LIF, FKBPL, CD5L, GART, LITAF, ITIH2, PFKFB3, PTPN2, CUX2, PADI1, ACTRT2, PRKCZ, RRP1, ARAP1, DNMT3L, VWCE, TAX1BP1, ZC3H12D, IL6ST, FCGR2A, BCL2L11, IRF8, RNF215, UBASH3A, ZBTB21, SLC44A2, GSE1, GATA4, RARA

Column: Table_3.xlsx-DMPs-Unnamed_45
Caption: is found to be an essential regulator of lymphoid development and peripheral tolerance (31) (**Supplementary Table 3**)  Click here for additional data file
Genes (523): VWF, PHTF2, SEC61A2, SOX4, HCN1, TMEM255B, GALNT9, CCDC166, SOX17, TTC16, PTRH1, OSBP2, DIP2C, TMCO1, ATF6B, PLEKHD1, GSG1L, GRTP1, BAGE3, CPXM1, ANKRD13A, RORA, PLEC, FAM171A1, DHX30, ZNF668, SPNS2, FKBP6, SCFD2, ANKRD11, ARAP1, TPO, YIPF4, ELFN1, PDGFA, TENM2, GRIK4, PLEKHB2, MAP4K1, TBC1D3, SNX4, PRDM16, ZBTB21, PLD1, PEBP4, CABLES1, SEMA5B, PEX14, NEMF, GNG7, ADGRF3, LHFPL3, CACTIN, PSMC3, ME3, NCK2, CACHD1, RGPD3, SLCO2B1, CLIC3, HBA1, CDC45, GAS2L2, TBC1D3H, GMPPA, COL5A1, VAV2, PLEKHA2, MINDY2, SUDS3, DPP6, IQGAP3, CYP2B6, CMTM8, PIWIL1, ABLIM2, MN1, GGCX, SLC44A2, CBFA2T3, MAD1L1, RNF215, FERD3L, PTPRO, TRANK1, HSPA2, PLIN5, POM121C, INPP5A, NOD2, CDH13, DNAJC16, CPNE7, PADI1, PLA2G2C, PTDSS1, DHX58, TNFRSF12A, ANKFY1, TTLL13, NLRP4, TMED5, PLA1A, ORAI1, CAMKMT, STK32C, SLC32A1, RAPGEF1, MVK, TMEM145, GNAS, SAMD10, GOLGA7, SLC35F3, STARD5, NDRG4, UFSP1, VDAC3, TACC3, LENG8, FTSJ3, PKLR, FNDC11, PVALEF, MMP25, CABP1, TELO2, DNAI2, PCGF3, PDE4C, DLG2, NEK6, TBXA2R, NECTIN2, GCM2, WWOX, PANK1, ADGRL3, HIPK2, PER2, DIAPH3, MYO15B, TRAPPC9, OPCML, OLIG2, ARHGEF1, GREB1L, COL4A4, INHBB, S100A1, NELFA, DDT, ANXA8, HSPG2, LRP5, SLC30A10, MUC20, CARF, CSAD, PRR5-ARHGAP8, DNAAF11, ZNF844, PKNOX2, CTNNA2, RIPK4, XPC, OTX1, PAM16, CHLSN, MAP6, NPHP3, ZNF280D, PFKFB3, LRRC73, KLHL1, UBASH3A, LZTS3, SPEF1, PDS5A, ASS1, ALOX12B, SLC45A4, ACO2, FAM20C, FAF2, PKD1, YPEL1, CTNND1, FGF12, FGF17, DENND6A, ZNF707, PSPC1, BAGE, CNP, PTK2B, RNF214, SLC66A3, UROC1, CYP2A7, VPS4A, CES2, POLR1C, TCF7L1, LGALS9C, COL27A1, TRIM16, NBPF10, PEPD, KANK3, EXOC6B, PNPLA7, ADGRV1, NBPF9, NOL9, CRABP1, CHD4, TMEM207, CHD5, PCNT, TEAD4, ZNF513, KLHDC8B, STAT5A, AGMAT, GSTT2, PTPRN2, UBIAD1, CGB5, ZMYND12, PDX1, ANKRD65, GLG1, GNA15, SERPINB6, SH3TC1, DLGAP4, GAK, SPAG16, PPCS, PRKN, FGD5, CLMN, RGL1, PGPEP1L, TRPV4, BANP, HSPA12A, MRGPRF, C15orf62, REXO2, PGLS, ACVR1C, OTX2, FAM161B, FMN2, OSBPL1A, TLE6, SNX8, WNK2, ZNF732, G6PC1, PCSK7, PGBD4, LILRA6, SKIC3, HNRNPUL2, IFFO1, PRKCZ, RUSF1, ADARB2, COL11A2, RARS1, FLOT2, MROH1, SLC29A2, PNPLA6, MCC, HDAC5, STON1, SYCP2L, OTOG, E4F1, REST, NCOR2, COL21A1, VWCE, ADCY1, PTPRE, H3C14, GRIN1, GFPT2, INSR, B3GAT1, TDRD9, PALM, AKAP13, BLM, RMDN2, SNX11, BSPH1, ANKS3, HBA2, YWHAE, USP19, DUXA, TMEM130, SLC9A3, ADGRG1, S100A13, RASGEF1A, C3orf62, TTC39B, LHX8, PDE4D, SMARCA4, ZNF317, SSBP1, ATP2B2, ATP8B4, RNFT2, ACHE, RMND5A, BMPER, ZC3H12D, TAFA5, FNDC3B, DNAH17, SLC22A11, ITPK1, BAIAP2, TRABD2B, SMYD3, FA2H, TPPP, DNAJC17, NRN1, IL4I1, GATA4, GALNTL6, LRRC32, HOXD10, ARHGAP8, PRPF6, FBXO4, EHD1, DAPK1, RABL2B, RPTOR, LDLRAD4, BORCS6, B4GALNT3, WDR91, PTX4, EIF3K, CADM4, COL2A1, CYBA, PCNX2, PAEP, SCUBE1, SOX9, ANXA9, SH3GL1, EPB41L3, HDAC1, TMEM129, CHST9, PLEKHG5, RHOU, DNMT3L, MOXD1, CACNA1H, SRRM3, SH3RF3, KLHDC1, SACK1H, POLE2, YARS2, EPS15L1, SYNE1, PIGK, LGALS3BP, THOC6, LRRC74A, SLC2A7, ITPR3, CATSPER1, CFAP46, PTPRD, NBPF20, WDR38, CFAP99, ITIH2, FKBPL, KCNJ6, ADAMTS20, HOMER2, PLEKHA7, EMC7, PARD3B, S1PR3, ENTREP2, EPPK1, STON1-GTF2A1L, RFX2, SELENOO, ATXN7L1, CFAP77, SERPINA12, HMG20B, PLPPR1, CORO7-PAM16, CRPPA, ZNF646, PSD, C6orf132, HNRNPA1L2, EVI5L, TMEM278, SLC39A12, COQ8A, RNF180, RPP40, ZFP3, GIT2, ESPN, S100A9, SASH1, CPXM2, MMP15, JAK1, GRM4, LFNG, ANKS1A, MNT, CRACDL, MED17, EIF4E3, ZNF487, SLC12A7, RARA, TRAF2, SORBS2, EMC2, MAPK8IP3, ZMIZ1, GAPDHS, CPT1A, OSCP1, MAP4K4, CDCP1, SNTG2, TTC9C, SLC35D4, CAMKK1, NPAS1, NHEJ1, PSMC5, DNASE1L2, CLDN6, PTPRT, SCARB1, ZFP14, ADGRD2, SATB2, CIB1, YIPF3, GRIA2, FUCA2, NLRP11, NBPF8, SNX17, SZRD1, TMC5, TMEM38A, COQ6, NGEF, NPPC, FGFR3, RHPN1, RASA4, CD5L, HS6ST1, KIAA1217, SDK2, PELI2, TRAF1, CCDC71, LIF, SERPINB5, CACNA1G, DOCK1, DENND5B, OTUD7B, IQSEC3, RFWD3, ZNF618, PHF5A, RAP1A, PAX7, TBXAS1, RIF1, NSG1, ASRGL1, VIPR2, ESRRB, SHC2, GRID2IP, KCNG2, EHMT1, ADPRHL1, IGF2R, BARX2, FBN2, TMED10, TSNARE1, AP4E1, SPTA1, PIK3C2B, SELENOI, CMTR1, TMEM14B

Column: Table_5.xlsx-Ark1-Unnamed_45
Caption: DMPs in CD4+ naïve T cells and 86 DMPs in CD4+ memory T cells (**Supplementary Table 5**)  Click here for additional data file
Genes (293): SMN1, ASIC2, EFHD1, PLK5, CDRT15, PCDHGB3, BAZ2B, PCDHGA11, SP2, TOX, RAB37, RHOBTB2, SRXN1, MOB2, BID, TBC1D22B, ARHGAP11B, ATG10, SLC25A45, ARAP2, LHX9, PCDHGA6, PALM, PCDHGA8, PCDHGA1, PCDHGA12, GRID1, CRISPLD2, NUDT3, DDO, RSRC1, PPP6R2, ELAVL3, CD276, ADCY1, LANCL2, HMSD, PCDHGB7, SLC25A21, MFN2, IL17RD, ZNF354B, BMPR2, FILIP1, ALDH18A1, YY1AP1, NFKBIE, IFT140, C9orf43, PTK2, TMA16, ATP6V0D1, SRSF5, MTUS1, MAP3K8, ID3, PCDHGA4, BCL2L13, CFAP70, EFNA2, MAMSTR, CERCAM, NUCKS1, MAD1L1, IFITM10, TTBK2, LARGE1, PHF13, TENM2, RBP7, TRABD2B, PRX, CTSD, SLC27A2, MEIS2, PBRM1, TMEM204, CABLES1, RBMS3, FOXJ2, ZNF230, HPDL, INPP4A, NPL, CLEC18C, FOXK2, DIRAS1, ELOVL4, DAP3, SLC1A3, ZNF205, CXCL12, IPO7, PCDHGA2, CSPG5, PRMT8, AATF, VIPR2, CRACDL, C14orf180, FOXC1, CDC42BPB, ITGA11, NAALADL2, NAA15, ICAM1, TTBK1, DOCK1, FHAD1, B4GALNT3, CDAN1, MON1B, TMEM61, ISCA2, HSP90AA1, MUC4, GAS7, KDM3B, CDK3, MPRIP, NPC2, PHF14, EIF3B, PRICKLE1, TPO, DDAH1, SMCR8, GREB1L, CRAMP1, NTM, LRRFIP1, SACS, ARHGAP30, ELL, SMYD3, SH2D3C, PCDHGA7, MAN2B1, PCDHGB2, HRH2, ZBTB5, ADCY4, ABR, LMX1B, AP2A2, MMP11, LGI2, COL4A1, PCDHGA3, ACSF3, TMCO4, PCDHGB5, DNAI1, BIRC6, CFAP92, PCNX1, TFAM, NUP188, DYM, ZNF296, PCDHGA10, PDIA6, GSG1L, ANAPC2, PAPPA2, PCDHGB1, PCDHGB4, SAMD8, METTL24, RNASEL, FRMD3, GRID2, FAM219A, SECISBP2, EXOC6B, CTNNA2, LMNB1, COL23A1, SYNE1, ACP7, PDZD2, ZNF550, TOP3A, SLC12A7, L3MBTL2, RPS10-NUDT3, CPLANE1, TSC2, CCDC177, ADAMTS9, UCK2, CD9, CLINT1, KLF10, AZU1, MED13L, ZNF649, BBIP1, RBPJ, MYBL2, FOXD4L1, GMDS, RERE, DRGX, GNG7, PCDHGA9, BEGAIN, PEAK3, SIGLEC11, AJAP1, SLC9A2, GHR, DSCAML1, TBC1D26, SPPL2B, RGS17, CDK9, POLE3, KCNJ4, SLC25A34, RASA4, GREM1, TCF7L2, TTC17, CABCOCO1, CHCHD10, SSTR1, CALN1, RYR1, ITFG2, CRPPA, TFAP2C, PALB2, PPP1R12C, ZNF830, KIAA1191, DPYSL3, FAM13A, ZNF672, GLI2, PCDHGA5, ACMSD, CNTN5, PLCE1, PRR35, ATF7IP2, TMEM82, C6orf89, MIDEAS, FOXN3, PAK1, TSLIG1, PRR14, PRDM12, APCDD1, CRKL, ERBB4, PCDHGB6, ATF6, PAQR4, RPTOR, BTNL9, NXN, CACNA1B, ZNF593, IGDCC3, SOX1, POGZ, CCT6B, NT5C, MASP1, PDE6B, ANKRD34B, GREM2, OTUD7A, GNAO1, FLT3, ARL10, NCKAP5L, LGALS3BP, RGS12, ZSCAN18, MAPKAP1, PARD6G, ASS1, EPB41, POLRMT, NR1H2, SHOX2, ZNF395, ANGPT1, KCNIP3, CYTH3
